Source: Rummagene, which extracts columns of genes from supplementary tables. Genes are given as human symbols even where the study used another organism, and not in the table's order.

Genes (8): CDK4, MMP9, TCEAL1, MMP2, GAPDH, TIMP1, PIK3R3, CDK2
Column: bsr-40-bsr20193867.nxml--Gene
Caption: or GAPDH using the comparative delta CT (2−ΔΔCt) method. Prime sequences are shown in **Table 1**  Sequences of primers for qRT-PCRPIK3R3CDK2CDK4Cyclin D1Cyclin E1p21p27MMP-2MMP-9TIMP-1miR-367U6GAPDH

Paper: PMC7260354
